Paper: PMC12225691
Source: Rummagene, which extracts columns of genes from supplementary tables. Genes are given as human symbols even where the study used another organism, and not in the table's order.

Column: rsob.240388.nxml-Table_1-gene
Genes (16): CCND1 DLG2 DYRK1A EGFR EXO1 FH HMGA2 KMT2C LSAMP MYC RB1 SETDB1 SOX2 TERT TP53 WWOX
